Source: Rummagene, which extracts columns of genes from supplementary tables. Genes are given as human symbols even where the study used another organism, and not in the table's order.

Genes (16): ADA, CCL19, SIRT2, CCL20, STAMBP, TNFSF12, CCL2, CDCP1, CD244, HGF, SULT1A1, CX3CL1, DNER, IL6, CCL7, IL2
Column: rmdopen-2023-003750.nxml-Table_2-Protein

Genes (9): CCL19, CCL25, FGF21, TNFSF11, AXIN1, IL22RA1, OSM, CCL4, IL6
Column: rmdopen-2023-003750.nxml-Table_3-Protein

Paper: PMC10836383
